Paper: PMC11992175
Gene lists read by software from the paper's tables and supplementary files (Rummagene). Names were converted to human gene symbols, whatever the organism studied; row order is not kept.

Column: 41467_2025_Article_58782.nxml-Table_1-Gene
Genes (8): MCTP2, SLC12A3, CDK12, AP1S3, CYRIA, BNIP1, SLC17A3, LRMDA

Column: 41467_2025_58782_MOESM4_ESM.xls-Supplementary_Data_2-Unnamed_4
Genes (50): GXYLT1, TENT5C, RSPH14, LINC02210-CRHR1, CASR, PDILT, SLC22A2, ABCG2, GIPC1, BCAS3, RNLS, PRRT1, L3MBTL3, TFAP2B, SHROOM3, GIPR, HIBADH, AOPEP, NUCKS1, BNIP1, FTO, SLC17A3, RGS14, CDK12, CLDN14, CYP24A1, WDR72, SCNN1B, PDE8A, DGKH, AP1S3, MIPOL1, LRMDA, CPNE8, SLC12A3, SHLD2, DGKD, ADRA2C, ZFPM1, KCNK5, STAB1, UGT8, CYRIA, ALPL, GCKR, H1-0, CLDN10, MCTP2, SLC30A10, ASCC3

Column: 41467_2025_58782_MOESM5_ESM.xls-Supplementary_Data_3-Unnamed_3
Genes (6): MCTP2, AP1S3, GXYLT1, CDK12, TENT5C, H1-0

Column: 41467_2025_58782_MOESM6_ESM.xls-Supplementary_Data_4-Unnamed_2
Genes (19): DGKH, GIPR, RGS14, PDILT, UGT8, AOPEP, CYP24A1, SLC30A10, GIPC1, SHROOM3, CLDN14, MCTP2, BCAS3, CLDN10, ALPL, GCKR, TFAP2B, SLC22A2, DGKD

Column: 41467_2025_58782_MOESM7_ESM.xls-Supplementary_Data_5-Unnamed_3; 41467_2025_58782_MOESM7_ESM.xls-Supplementary_Data_5-Unnamed_4
Genes (87): NT5DC2, SLC30A10, CYRIA, AOPEP, KCNK5, ZFPM1, GPN1, DUSP7, POC1A, FBXL20, CYP24A1, CDK12, BABAM2, PDE8A, SHLD2, ABCG2, RBKS, MIPOL1, GIPR, ASCC3, FTO, NDUFAB1, HIBADH, GNL3, SLC34A1, PALB2, BCAS1, NEK4, BCAS3, SLC4A1AP, SPCS1, DGKH, RPL29, PBRM1, CRHR1, BNIP1, DGKD, TENT5C, RGS14, CLDN10, PLA2G4A, PTGER1, UGGT2, MRPL33, SUPT7L, SCNN1B, TFAP2B, MINDY4, TRIOBP, UBFD1, TBX2, GCKR, RSPH14, PPHLN1, STAB1, MAPT, SLC25A21, AP1S3, SHROOM3, GXYLT1, EAF2, WDR72, SLC45A3, ALPL, UQCC5, RNLS, YAF2, IQCB1, KANSL1, L3MBTL3, ZCRB1, ITIH1, RAP1GAP, PRICKLE1, GOLGB1, H1-0, CASR, MCTP2, FOXA1, UGT8, GLT8D1, AMPD3, PTGS2, SLC22A2, MED1, CREBRF, PDILT

Column: 41467_2025_58782_MOESM13_ESM.xls-Supplementary_Data_11-Unnamed_4
Genes (48): GCKR, CASR, MIPOL1, PDILT, RSPH14, HCRTR2, GIPR, POU2AF1, SLC12A1, ABCG2, MAPT, PKN1, DOCK3, VPS13B, BCAS3, EPB41L2, RGS14, PDE8A, WDR72, ZNF468, ADRA2C, SLC34A1, HIBADH, PRKAR2A, STIM1, SLC22A2, UGT8, SHROOM3, ISL1, ALPL, AOPEP, RNLS, TMEM252, VEGFA, PRRT1, SLC41A1, ANXA9, ASCC3, CLDN10, TRPV5, TFAP2B, SCNN1B, POC1A, SLC30A10, FTO, ZFPM1, STAP2, DGKH

Column: 41467_2025_58782_MOESM16_ESM.xls-Supplementary_Data_14-Unnamed_8
Genes (14): GCKR, WDR72, MIPOL1, DGKH, TFAP2B, SLC34A1, GIPC1, PDILT, CLDN14, HLA-C, DGKD, ABCG2, EPB41L2, BCAS3
